Gene lists read by software from the paper's tables and supplementary files (Rummagene). Names were converted to human gene symbols, whatever the organism studied; row order is not kept.

Genes (11): ITGA2B TBX1 MPG TSHZ1 TAT PCYT1A GAA GLYAT AGA AGT SERPINA1
Column: pcbi.0020113.st001.xls-3mer_Subject-Unnamed_3
Caption: 971 significant features at q < 0.02 and 2,345 features at q < 0.05 (**Table S1**)  Sequence Features Found To Be Statistically Different between Escaping and Subject Genes for Whole X Chromosome (ALL, q < 0.05), XAR (q < 0.05), and Stratum 3 (S3, q < 0.2), Respectively(574 KB XLS)  Click here for additional data file

Genes (373): MID2 MORF4L2 GRPR PLXNB3 MTCP1 PLS3 ARMCX1 CENPI TENM1 MORC4 C1GALT1C1 EBP GCNA SLITRK2 CFP WNK3 THOC2 EFNB1 TIMP1 CD99 RENBP RPA4 RPL10 XG HNRNPH2 RAI2 ZFX CSTF2 SCML1 PHEX SPIN2A NLGN3 ARMCX2 ATG4A BRS3 SASH3 UBE2A ELF4 PLP2 NEXMIF SATL1 F8A1 TMEM47 ASB11 CDK16 ACSL4 AP1S2 MAMLD1 UBQLN2 GK MAGED2 HTATSF1 UXT XIAP APLN CHIC1 FOXP3 GPR34 HCCS CLTRN MOSPD1 PRRG1 PLXNA3 PQBP1 KLHL15 PIM2 CASK SLC25A14 TIMM17B REPS2 SLC25A6 ARHGEF6 OPHN1 KLHL13 F8 DUSP21 RGN YY2 LONRF3 FOXO4 CDKL5 SMS CITED1 PHKA1 SLC10A3 FUNDC1 WAS BEX4 MSN MTM1 PSMD10 COX7B BTK SUV39H1 ZXDA XPNPEP2 SLC25A5 MSL3 TSC22D3 PDHA1 SSR4 OFD1 HUWE1 NXT2 MCTS1 CLDN2 OGT NUDT11 SLC35A2 FHL1 MID1 DHRSX RPL39 ITM2A FGD1 SNX12 ATP6AP2 GLA PRPS1 FMR1 ZC4H2 PHF8 CLCN4 APOOL RAB40A SH3BGRL ASB12 HSD17B10 ZNF185 EDA2R CXCR3 ATP11C WDR13 KDM5C ARAF NHS STAG2 SYTL5 TRAPPC2 ITGB1BP2 NAP1L2 MOSPD2 RS1 RBM3 TRPC5 PPP1R3F SRPX2 TKTL1 STARD8 TCEAL2 EMD CHST7 OTC SCML2 PCYT1B SH3KBP1 BEX3 ATP7A ABCB7 PIN4 ARSD SLC9A7 PLP1 DMD DRP2 TFE3 PNMA6A APEX2 PHF6 RBM10 RAB9B ZDHHC9 IL13RA1 IKBKG SAT1 PGK1 NKRF UBL4A IDH3G LAGE3 CLCN5 UTP14A TCEAL9 SRPK3 NKAP LRCH2 IRAK1 PRAF2 ZNF75D ALAS2 HPRT1 JADE3 ASMTL GATA1 PJA1 MAOA RLIM SRPX PAK3 HCFC1 CHM TSPAN6 AMOT ZNF275 GSPT2 RAB9A GRIPAP1 RTL8C RBMX2 CCNB3 ALG13 TAF1 BCLAF3 S100G KCNE5 ZNF41 FTSJ1 ZMYM3 DKC1 TBC1D25 CA5B VAMP7 MTMR1 PBDC1 MECP2 HMGB3 MBNL3 SPRY3 L1CAM MAGEE1 ARHGAP6 BGN SYN1 COL4A6 ATP2B3 GPRASP2 VBP1 CHRDL1 PUDP PRPS2 IDS NAP1L3 IGBP1 ACOT9 AVPR2 KCND1 SYP TCEAL1 SYTL4 NDUFB11 PRICKLE3 GPR173 STK26 RPGR DUSP9 CCDC22 SLC16A2 FAM3A RAB39B EDA CCDC120 BEX1 AKAP14 UPF3B LAMP2 NUDT10 PNMA5 SEPTIN6 PFKFB1 POLA1 NLGN4X ATRX ARSL OCRL MED14 ELK1 DOCK11 TSPAN7 CUL4B PLAC1 ZNF157 KLF8 PCSK1N RPS6KA6 ZNF182 AKAP17A MAGEA8 UBA1 LHFPL1 PORCN PHKA2 FUNDC2 FAM9C CD40LG GLUD1 TAB3 AMMECR1 PIGA DDX3X MED12 DLG3 GABRE GLRA2 GYG2 SMC1A CETN2 TMEM185A ATP6AP1 GAB3 ABCD1 NONO RP2 CTPS2 HDAC6 RPS6KA3 DNASE1L1 BRCC3 EIF2S3 SYAP1 FAM156A ZNF81 PPP2R3B NXF3 GPM6B AR RBMX FLNA EIF1AX MTMR8 USP11 BEX2 G6PD TRO CD99L2 CLIC2 TSR2 STS CACNA1F PNPLA4 DYNLT3 TAF9B ENOX2 ARR3 USP9X NSDHL GPKOW SMARCA1 ARHGAP4 PRDX4 LPAR4 MAGEH1 TIMM8A TMLHE GPR143 SLC9A6 TREX2 TBL1X RPL36A PRKX PGRMC1 MPP1 ARMCX3 WDR45 PDK3 SLC38A5 FAM50A PIR RBBP7 LDOC1 ZBTB33 GPC4 ZXDB RPS4X
Column: pcbi.0020113.st006.xls-Sheet1-Name
Caption: output the probability for each prediction from LIBSVM for all genes on the X-chromosome (**Table S6**)  The Predicted X Inactivation Status of All X-Linked Genes along with the Associated Probability of Prediction as Determined by a SVM Classifier Constructed Using a Reduced Set of 12 Sequence Features(86 KB XLS)  Click here for additional data file

Paper: PMC1557588
